Source: Rummagene, which extracts columns of genes from supplementary tables. Genes are given as human symbols even where the study used another organism, and not in the table's order.

Genes (5): SLC1A6 SLC1A7 SLC1A2 SLC1A3 SLC1A1
Column: v1.xml-Table_2-SLC1

Paper: PMC4264877
